Gene lists read by software from the paper's tables and supplementary files (Rummagene). Names were converted to human gene symbols, whatever the organism studied; row order is not kept.

Genes (200): ABCA1, ABI1, ACVR1B, ACVR2A, ADGRE1, ADM, ADORA2B, ADRM1, AHR, APLNR, AQP9, ATP2A2, ATP2B1, ATP2C1, AXL, BDKRB1, BEST1, BST2, BTG2, C3AR1, C5AR1, CALCRL, CCL17, CCL2, CCL20, CCL22, CCL24, CCL5, CCL7, CCR7, CCRL2, CD14, CD40, CD48, CD55, CD69, CD70, CD82, CDKN1A, CHST2, CLEC5A, CMKLR1, CSF1, CSF3, CSF3R, CX3CL1, CXCL10, CXCL11, CXCL6, CXCL8, CXCL9, CXCR6, CYBB, DCBLD2, EBI3, EDN1, EIF2AK2, EMP3, EREG, F3, FFAR2, FPR1, FZD5, GABBR1, GCH1, GNA15, GNAI3, GP1BA, GPC3, GPR132, GPR183, HAS2, HBEGF, HIF1A, HPN, HRH1, ICAM1, ICAM4, ICOSLG, IFITM1, IFNAR1, IFNGR2, IL10, IL10RA, IL12B, IL15, IL15RA, IL18, IL18R1, IL18RAP, IL1A, IL1B, IL1R1, IL2RB, IL4R, IL6, IL7R, INHBA, IRAK2, IRF1, IRF7, ITGA5, ITGB3, ITGB8, KCNA3, KCNJ2, KCNMB2, KIF1B, KLF6, LAMP3, LCK, LCP2, LDLR, LIF, LPAR1, LTA, LY6E, LYN, MARCO, MEFV, MEP1A, MET, MMP14, MSR1, MXD1, MYC, NAMPT, NDP, NFKB1, NFKBIA, NLRP3, NMI, NMUR1, NOD2, NPFFR2, OLR1, OPRK1, OSM, OSMR, P2RX4, P2RX7, P2RY2, PCDH7, PDE4B, PDPN, PIK3R5, PLAUR, PROK2, PSEN1, PTAFR, PTGER2, PTGER4, PTGIR, PTPRE, PVR, RAF1, RASGRP1, RELA, RGS1, RGS16, RHOG, RIPK2, RNF144B, ROS1, RTP4, SCARF1, SCN1B, SELE, SELENOS, SELL, SEMA4D, SERPINE1, SGMS2, SLAMF1, SLC11A2, SLC1A2, SLC28A2, SLC31A1, SLC31A2, SLC4A4, SLC7A1, SLC7A2, SPHK1, SRI, STAB1, TACR1, TACR3, TAPBP, TIMP1, TLR1, TLR2, TLR3, TNFAIP6, TNFRSF1B, TNFRSF9, TNFSF10, TNFSF15, TNFSF9, TPBG, VIP
Column: 41598_2025_24756_MOESM1_ESM.xlsx-S4-Table_S4_200_inflammation_related_genes_IRGs_from_the_MSigDB

Genes (26): ACVR1B, ADRM1, ATP2A2, AXL, CXCL10, HBEGF, HIF1A, IFITM1, IL1R1, IRF7, ITGA5, KIF1B, LY6E, MXD1, NFKB1, NMI, P2RX4, PSEN1, RAF1, RELA, RGS16, SELL, SLC1A2, SLC4A4, TIMP1, TPBG
Column: 41598_2025_24756_MOESM1_ESM.xlsx-S5-Table_S5_26_significantly_differentially_expressed_IRGs_were_selected_for_further_analysis

Paper: PMC12635186
